Paper: PMC6901483
Source: Rummagene, which extracts columns of genes from supplementary tables. Genes are given as human symbols even where the study used another organism, and not in the table's order.

Column: 41419_2019_2155_MOESM10_ESM.docx-0-Gene_abbreviation
Caption: by others, we found 12 genes that are commonly regulated by HEY1 (Supplementary Table **S4**)  Common genes regulated by HEY1
Genes (12): NBL1, SPSB1, VPS13D, GNB1, PINK1, PIK3CD, CAPZB, TMEM51, FBXO2, HES4, CAMTA1, EFHD2
